Paper: PMC10234018
Gene lists read by software from the paper's tables and supplementary files (Rummagene). Names were converted to human gene symbols, whatever the organism studied; row order is not kept.

Column: 12859_2023_Article_5348.nxml--Features
Caption: First, the expression of **1**  The risks of CRGs in the cox proportional hazard model of TNBCPurityStage2Stage3Stage4AgeNFE2L2NLRP3ATP7BATP7ASLC31A1FDX1LIASLIPT1LIPT2DLDDLATPDHA1PDHBMTF1GLSCDKN2ADBTGCSHDLST
Genes (19): ATP7A, ATP7B, CDKN2A, DBT, DLAT, DLD, DLST, FDX1, GCSH, GLS, LIAS, LIPT1, LIPT2, MTF1, NFE2L2, NLRP3, PDHA1, PDHB, SLC31A1
